Paper: PMC9034941
Gene lists read by software from the paper's tables and supplementary files (Rummagene). Names were converted to human gene symbols, whatever the organism studied; row order is not kept.

Column: BMRI2022-3002962.nxml--Target_genes
Caption: Thermal Cycler Dice Real Time System III (TaKaRa) were used. Primers are shown in **Table 1**  List of primers used in this studyNGALKIM-1TNF-αIL-6IL-1βGAPDH
Genes (5): GAPDH, HAVCR1, IL1B, IL6, LCN2
